Gene lists read by software from the paper's tables and supplementary files (Rummagene). Names were converted to human gene symbols, whatever the organism studied; row order is not kept.

Genes (183): ACTG1, ACYP2, ADAM19, ADAM28, ADK, AFF3, AKT3, ALOX5, ANGPTL1, ARHGAP17, ARHGAP24, ARID5B, ARPC3, ATP2B1, AUTS2, BACH2, BANK1, BCL11A, BCL2, BIRC3, BLK, BLNK, BMP2K, CAMK1D, CAMK2D, CARD11, CASK, CCSER1, CD22, CD69, CD74, CD79A, CD79B, CD82, CD83, CDK14, CFL1, CHD9, CHPT1, CIITA, COBLL1, COL19A1, CPED1, CR1, CSGALNACT1, CSNK1G3, CYB561A3, DENND5B, DIPK1A, EAF2, EBF1, EEF1A1, EIF2AK3, EIF4G3, FAM117B, FCER2, FCHSD2, FCMR, FCRL1, FCRL2, FUT8, GNG7, GPM6A, GRK3, GSAP, H4C3, HDAC9, HLA-DMA, HLA-DMB, HLA-DOB, HLA-DPA1, HLA-DPB1, HLA-DQA1, HLA-DQB1, HLA-DRA, HLA-DRB1, HLA-DRB5, HVCN1, IKZF3, IL4R, IMMP2L, IRAG2, IRF8, ISG20, ITPR1, JAZF1, KCNQ5, KHDRBS2, LARGE1, LTB, LY86, LYN, LYST, MARCHF1, MARCHF3, MCTP2, MEF2A, MEF2C, MICAL3, MS4A1, MT-CO1, MT-CO2, MTSS1, MYO1E, NAP1L1, NCF1, NIBAN3, OAZ1, ORAI2, OSBPL10, P2RX5, PALM2AKAP2, PARP14, PAX5, PCED1B, PDE4D, PELI1, PHTF2, PIK3AP1, PIP5K1B, PLAC8, PLEKHG1, POU2F2, PPP1R16B, PRKCE, PTK2, PTPN6, RAB30, RALGPS2, RASGRP3, RHOH, RPL10, RPL13A, RPLP0, RPLP1, RPS12, RPS18, RPS23, RPS27, RPS3A, RPS4X, RPS8, RRAS2, RUBCNL, SEL1L3, SETBP1, SIPA1L1, SIPA1L3, SKAP1, SLC9A7, SMC6, SMYD3, SOX5, SP140, SPIB, STAP1, STEAP1B, STRBP, STX7, SWAP70, SYK, TANK, TBC1D9, TCF4, TCL1A, TMEM154, TMEM156, TMSB10, TMSB4X, TPD52, TPT1, TRAK1, TRIO, UBE2E2, USP6NL, UST, UVRAG, VAV3, VOPP1, VPREB3, WDFY4, WWOX, ZEB2
Column: Table1.XLSX-Annotation-Factor28; Table1.XLSX-Annotation-Gene_Symbol
Caption: Click here for additional data file

Paper: PMC9972291
